Gene lists read by software from the paper's tables and supplementary files (Rummagene). Names were converted to human gene symbols, whatever the organism studied; row order is not kept.

Genes (27): BOK FOXG1 ASCL1 BAD FGF8 LMX1A SOX2 SIX3 SLC6A3 EGR2 HOXB4 POU5F1 NANOG EOMES TH MIXL1 PMAIP1 BAX TBXT OLIG2 HOXA1 LMX1B ZBTB16 HOXC9 SOX1 MBP LHX2
Column: 3320211.f1.docx-0-Gene_Name
Caption: Figure S1: optimizing starting cell number for µMO generation. Figure S2: increased cell death in µMOs generated from large numbers of starting cells. Figure S3: characterization of RNAseq data. Figure S4: expression patterns of cell type-specific markers in µMOs. Figure S5: electrophysiological analysis of µMOs. Figure S6: µMOs with minimal variability among batches and starting cell lines. Figure S7: toxicity responses in neurotoxin-treated µMOs. Table S1: primers used for qPCR. Video Clip 1: homogeneous distribution of TH-positive mDA neurons in µMOs  Click here for additional data file

Paper: PMC10558263
